Paper: PMC11253416
Gene lists read by software from the paper's tables and supplementary files (Rummagene). Names were converted to human gene symbols, whatever the organism studied; row order is not kept.

Column: 13020_2024_Article_970.nxml-Table_3-Compound
Genes (10): KDR F10 CASP3 EGFR MMP9 FGF2 SRC MMP2 F2 ALB
